Gene lists read by software from the paper's tables and supplementary files (Rummagene). Names were converted to human gene symbols, whatever the organism studied; row order is not kept.

Genes (56): C9 OR8A1 TAS2R19 RHPN2 LOXL2 CYSLTR2 NUP153 ETFDH CABIN1 BLTP3B PCMT1 ZSCAN31 HNRNPA2B1 SF3B1 GOLGB1 LATS2 DNAH7 ASIC5 DUOX2 PSME2 DTNA MCM6 KIAA0408 F2 BTBD3 PCDHAC2 PHF3 IQGAP1 LRP1B AFAP1 RLF SDK2 CEMIP2 MAN2A1 HCFC2 PTK2 GNA11 CXXC5 PEPD FBN1 DAG1 COL22A1 FAT3 MGAM TAF13 TUBA3C SMARCA4 EPYC MACC1 NOTCH4 RSF1 COL9A1 UNC5B GLYAT CHD6 KPNA1
Column: pone.0178189.s006.xls-Trio_2-Unnamed_1
Caption: missense mutations were present in both samples, including GNA11Q209L, SF3B1E622D, and IQGAP1R893Q (Fig 1E; **S5 Table**)  All somatic alterations identified in trio analysis.(XLS)  Click here for additional data file

Genes (5): GNA11 SF3B1 GNAQ EIF1AX BAP1
Column: pone.0178189.s005.xls-Sheet1-Hugo_Symbol
Caption: genes. In total, 98.4% of missense/nonsense mutations and 42.9% of small insertions/deletions were validated (**S4 Table**)  Validation of selected mutations by targeted resequencing.(XLS)  Click here for additional data file

Genes (95): RPS28 RPL30 RPS15 GET4 PRAF2 ZNF526 SAC3D1 RPL5 KGD4 COX6C RPL36 RPL23 RPL38 RPL36AL PCF11 RPS15A HIKESHI SAA2 RPLP2 RPS16 TMEM50A RPS7 HINT1 RPS25 MRPS33 ATP5MG TMF1 MAT2A NDUFB3 RPL32 RPL34 RPL17 PDXP SNRPE GNG11 CHCHD10 RPL13 RPS27A RPAIN TMEM18 RPL28 ANKRD39 NKX2-4 ATP5MC2 NICOL1 RPL35 RANBP1 ZNF280D ANTKMT TLCD1 MRPS15 RPL26 CHD1 RGS10 HOXD3 ZC3HAV1L RBIS RAB5IF RPL35A KBTBD3 RPL21 FAM174C DBP DYNLL1 RPL22 SERPINA1 RPS24 RPL14 PGP NOPCHAP1 RPL31 RPS19 PRELID1 ANKRD9 SEC61B CTU1 TMEM160 GTF2IRD2B PIGH RDH14 TMEM126A MIF4GD UBA52 PDF RPL29 LIG4 GFER EVA1B MRPL51 SNRPF TBCA UQCRB CLN5 SNRPD2 ENDOG
Column: pone.0178189.s007.xls-Sheet_1-Gene
Caption: samples achieved a counts per million (CPM) of > 2 in the RNAseq data; **S6 Table**  Genes with significant changes in translational efficiency following EIF1AX knockdown.P-value and cluster is indicated for each gene.(XLS)  Click here for additional data file

Paper: PMC5464544
